Paper: PMC8254377
Gene lists read by software from the paper's tables and supplementary files (Rummagene). Names were converted to human gene symbols, whatever the organism studied; row order is not kept.

Column: cmar-13-5113.nxml--Symbol
Caption: from 10 of these 24 independent prognostic DMGs was identified using the Cox-PH model (**Table 2**)  The 10 Optimal DMGs Signatures Screened by Cox-PH ModelHRCPNE8FGRFZD8GAMTJAM2POMCPRDM6PRKAA2TAL1TMIE
Genes (11): CPNE8, FGR, FZD8, GAMT, HR, JAM2, POMC, PRDM6, PRKAA2, TAL1, TMIE
